Paper: PMC13518563
Source: Rummagene, which extracts columns of genes from supplementary tables. Genes are given as human symbols even where the study used another organism, and not in the table's order.

Column: v1.xml-TABLE_2-Number
Genes (7): C2 C3 C4A C5 C6 C7 C9
